Paper: PMC5843394
Source: Rummagene, which extracts columns of genes from supplementary tables. Genes are given as human symbols even where the study used another organism, and not in the table's order.

Column: ijo-52-04-1129.nxml--Gene_symbol
Caption: the aforementioned criteria. Therefore, 51 DEmRNAs and 30 DElncRNAs were identified and listed in **Tables III**  Selected differentially expressed mRNAs for co-expression network construction (n=51)ATOH8CCNE2CD44CLMNCSH1DLL4EEF1A2FRAT1GUCA1BHIST1H2ACIDH2IL7IRF8KCNAB2KIAA1199MGC39372MYRIPNOTCH1POF1BPRODHSBK1SIX1SPIRE2XKRXACSS1C10orf53C2orf55C4BPBC5orf13CRHBPCRTAMCSHL1CST1CST2CYP3A7FJX1GPRC6AGSTA5KLF7LY6G6DNEBPVRL3PYGLSAA1SAA2SCML1SLC2A3SLC6A20SLPIUGT8
Genes (49): ACSS1, ATOH8, C10orf53, C4BPB, CCNE2, CD44, CEMIP, CLMN, CRACDL, CRHBP, CRTAM, CSH1, CSHL1, CST1, CST2, CYP3A7, DLL4, EEF1A2, FJX1, FRAT1, GPRC6A, GSTA5, GUCA1B, H2AC6, IDH2, IL7, IRF8, KCNAB2, KLF7, LY6G6D, MYRIP, NEB, NECTIN3, NOTCH1, NREP, POF1B, PRODH, PYGL, SAA1, SAA2, SBK1, SCML1, SIX1, SLC2A3, SLC6A20, SLPI, SPIRE2, UGT8, XKRX
